Paper: PMC9178108
Source: Rummagene, which extracts columns of genes from supplementary tables. Genes are given as human symbols even where the study used another organism, and not in the table's order.

Column: fmed-09-762730.nxml--Name
Caption: Shiga, Japan. Quantitative real-time PCR was performed with mRNA special primers as described in **Table 1**  Rabbit sequences of primers used for quantitative real-time PCRGAPDHTNF-αIL-6IL-1βMMP-9TIMP-1LOX
Genes (5): GAPDH, MMP9, IL6, LOX, TIMP1
